Gene lists read by software from the paper's tables and supplementary files (Rummagene). Names were converted to human gene symbols, whatever the organism studied; row order is not kept.

Genes (12): CCND3 DUSP6 ELK1 HSPA1A IKBKB NFATC4 PTGS2 RIPK2 RUNX1 TFRC TRAF2 TYK2
Column: cancers-14-04186.nxml--Gen_ID
Caption: and NFATC4, p-value < 0.05 and FDR < 0.05 versus patients with low NLR (**Table 4**)  Genes significantly expressed in patients with high NLR versus low NLRTYK2RIPK2TRAF2IKBKBDUSP6PTGS2CCND3RUNX1HSPA1AELK1TFRCNFATC4

Paper: PMC9454647
